Gene lists read by software from the paper's tables and supplementary files (Rummagene). Names were converted to human gene symbols, whatever the organism studied; row order is not kept.

Genes (11): CRACD, CTBP2, DAB2IP, EHBP1, FAM124A, FCHSD1, ITGA6, JAZF1, LMTK2, MSMB, THADA
Column: v1.xml-Table_1-Unnamed_2

Paper: PMC2950095
